Source: Rummagene, which extracts columns of genes from supplementary tables. Genes are given as human symbols even where the study used another organism, and not in the table's order.

Genes (1851): AASDHPPT, AASS, ABCA5, ABCC9, ABHD15, ABHD17C, ABHD4, ABHD5, ABHD8, ABL2, ABR, ABTB2, ACACB, ACER3, ACKR3, ACOD1, ACSL1, ACSL3, ADAM12, ADAM17, ADAM19, ADAMTS1, ADAMTS12, ADAMTS9, ADAMTSL4, ADAMTSL5, ADAR, ADAT2, ADM, ADORA2A, ADORA2B, ADRB2, AFAP1, AFF1, AFF4, AFG2A, AFG2B, AGO2, AGRN, AHI1, AHNAK, AHR, AHRR, AIFM2, AIM2, AIRIM, AJAP1, AJUBA, AK3, AKAP1, AKAP12, AKAP8, AKNA, AKR1B1, AKT3, ALCAM, ALDH1A3, ALKBH2, ALMS1, AMD1, AMDHD2, AMOTL2, AMPD1, AMPD2, AMPD3, ANKFY1, ANKIB1, ANKLE2, ANKRD1, ANKRD11, ANKRD12, ANKRD31, ANKRD33B, ANO6, ANP32B, ANXA5, ANXA8, ANXA8L1, AP3D1, AP3M2, AP4B1, APBA3, APBB3, APOBEC3F, APOBEC3G, APOL1, APOL2, APOL3, APOL6, APP, ARAP2, ARFGEF3, ARGLU1, ARHGAP11A, ARHGAP17, ARHGAP21, ARHGAP31, ARHGAP42, ARHGEF17, ARHGEF19, ARHGEF3, ARHGEF5, ARID3B, ARID4B, ARID5A, ARL14, ARL16, ARL4A, ARL5B, ARPC5L, ARRDC3, ARSI, ASAP2, ASS1, ASXL2, ATAD3B, ATF3, ATL2, ATOX1, ATP11B, ATP13A3, ATP1B1, ATP2A2, ATP2B1, ATP5MG, ATP5MK, ATP9A, ATXN7L3B, AURKA, AXL, B2M, B3GNT2, B3GNT5, B4GALT1, B4GALT5, BACH1, BAG1, BAG2, BASP1, BATF2, BAZ1A, BAZ2A, BBC3, BBX, BCL10, BCL2A1, BCL2L1, BCL2L13, BCL2L14, BCL6, BCL9L, BCS1L, BDH1, BDNF, BEND3, BHLHE40, BICD1, BIRC2, BIRC3, BIRC5, BIRC6, BLCAP, BLOC1S1, BLOC1S5, BLTP2, BLTP3A, BLZF1, BMAL2, BMP2, BMPER, BMPR2, BOD1L1, BOLA2B, BORA, BPGM, BRCA2, BRI3, BRWD3, BST2, BTAF1, BTBD19, BTBD3, BTG1, BTG2, BTG3, BTN2A1, BTN3A1, BTN3A3, BUB3, C17orf67, C1QTNF1, C1R, C1RL, C1S, C1orf122, C1orf74, C21orf58, C21orf91, C3, C3AR1, C3orf52, C4B, C5orf15, C6orf132, C6orf62, CA13, CA2, CA8, CAB39, CACNA1S, CALD1, CALHM5, CALM2, CANT1, CARD10, CARD14, CARD6, CARS2, CASP1, CASP10, CASP3, CASP4, CASP7, CASP8, CAST, CAV1, CBL, CBX4, CCDC186, CCDC50, CCDC66, CCDC69, CCDC71L, CCDC80, CCDC82, CCDC85A, CCDC9B, CCL2, CCL20, CCL3, CCL3L3, CCL4, CCL4L2, CCL5, CCN5, CCNA2, CCNB1, CCNE2, CCNL1, CCNO, CCSER2, CCZ1B, CD109, CD164, CD24, CD274, CD276, CD34, CD44, CD47, CD55, CD69, CD82, CD83, CDC14A, CDC20, CDC25A, CDC42EP1, CDC42EP3, CDC7, CDC73, CDCA3, CDCA7, CDCA7L, CDCA8, CDCP1, CDH5, CDK17, CDK5R1, CDK5RAP3, CDK6, CDKL5, CDKN1A, CDKN1B, CDKN2AIP, CDKN2B, CDV3, CEACAM1, CEBPB, CEBPD, CELF1, CEMIP2, CENPA, CENPV, CEP250, CEP295, CEP350, CERT1, CFB, CFH, CFLAR, CGAS, CH25H, CHCHD2, CHD2, CHD6, CHKA, CHST15, CHST2, CHST3, CIITA, CITED2, CKAP4, CLDN1, CLDN12, CLEC2D, CLIC4, CLIP2, CLK3, CLPP, CLTC, CMPK2, CMTR1, CNBP, CNDP2, CNKSR3, CNN2, CNOT1, CNOT12, CNP, COA7, COL12A1, COL15A1, COL17A1, COL3A1, COL4A1, COL5A1, COL5A2, COL8A1, COMMD4, COMMD6, COX5B, COX6C, COX7C, COXFA4, COXFA4L3, CPA4, CPEB2, CPEB4, CPQ, CRCP, CREB1, CREB3L2, CREBBP, CREBRF, CREBZF, CRYBG1, CSAG3, CSDE1, CSF1, CSF2, CSF3, CSRNP1, CSRNP2, CST6, CTNNA1, CTNND1, CTSC, CTSS, CUX1, CX3CL1, CXCL1, CXCL10, CXCL11, CXCL16, CXCL2, CXCL3, CXCL5, CXCL8, CXorf38, CYBB, CYFIP1, CYLD, CYP1B1, CYP2J2, CYTH1, DAB2IP, DAPK3, DAPP1, DAXX, DBF4, DBR1, DCAF4, DCP1A, DCTPP1, DCUN1D3, DCUN1D4, DDO, DDX3X, DDX52, DDX55, DDX56, DDX60, DDX60L, DENND2B, DENND3, DENND5A, DEPDC1, DEPP1, DESI1, DGKD, DHODH, DHRS9, DHX58, DIAPH1, DIO2, DIP2B, DIS3L, DKC1, DKK1, DLC1, DLX1, DMPK, DMXL2, DNAH17, DNAJA1, DNAJB11, DNAJB6, DNAJB9, DNAJC13, DNAJC19, DNAJC3, DNAJC30, DNAJC6, DNER, DNMBP, DOK1, DOK7, DPP4, DRAM1, DSC2, DSCC1, DSE, DSP, DTX2, DTX3L, DUSP1, DUSP10, DUSP16, DUSP5, DUSP8, DYNC1H1, DYNC2I2, DYNLL1, DYRK1A, E2F2, E2F7, ECE1, ECI2, EDN1, EEF1A1, EFEMP1, EFL1, EFNA1, EFNB1, EFNB2, EGFR, EGLN1, EGR1, EGR2, EHD1, EHD4, EHF, EIF2AK2, EIF2D, EIF4A1, EIF4E, EIF5A, ELF1, ELF3, ELF4, ELK3, ELOVL7, ENGASE, ENOSF1, EOLA1, EPAS1, EPB41L1, EPGN, EPHA2, EPHB6, EPPK1, EPSTI1, ERAP1, ERAP2, ERC1, ERCC2, EREG, ERF, ERN1, ESM1, ETS1, ETS2, ETV6, ETV7, EVI2A, EVPL, EXOC3L1, EXOSC2, EXT1, EXTL1, EYA3, F2R, FABP5, FADD, FAM107B, FAM111A, FAM167B, FAM20C, FAM3C, FAM43A, FANCE, FAS, FBLL1, FBXO32, FBXO6, FBXO9, FDCSP, FEM1C, FERMT1, FERMT2, FGD6, FGF2, FHIP1A, FHOD1, FHOD3, FIGN, FLAD1, FLNA, FLNC, FLT3LG, FMNL3, FMR1, FN1, FNDC3A, FNDC3B, FNIP2, FOSB, FOSL1, FOXC1, FOXC2, FOXM1, FOXN2, FOXO1, FRMD7, FRS2, FST, FXYD5, FZD2, GABARAPL1, GADD45B, GATA6, GATM, GBF1, GBP1, GBP2, GBP3, GBP4, GBP5, GCA, GCH1, GCKR, GCLM, GDA, GEMIN4, GFI1, GFOD1, GFPT1, GFPT2, GGA2, GIGYF1, GIMAP6, GJB2, GLRX, GMPS, GNA13, GNB1, GNB4, GNG5, GNL3, GNPTAB, GOLGA8B, GOLGB1, GPAM, GPATCH2L, GPBP1, GPCPD1, GPD2, GPN2, GPR180, GPR37L1, GPR84, GPR87, GPRC5A, GPRC5B, GPSM2, GPX8, GRAMD1A, GRAMD2A, GRAMD2B, GRB10, GRIP2, GRSF1, GSDMD, GSDME, GSK3B, GTF2B, GTPBP1, GTPBP2, GTPBP3, GUCY1A2, H1-0, H1-3, H2AX, H2AZ1, H2BC8, HAS2, HBEGF, HCAR2, HDAC7, HDAC9, HDGF, HECW2, HELB, HELZ2, HENMT1, HERC1, HERC5, HERC6, HERPUD1, HES4, HIBADH, HIF1A, HIP1R, HIPK2, HIPK3, HIVEP1, HIVEP2, HJURP, HLA-B, HLA-E, HLA-F, HMGN2, HMGN3, HNRNPDL, HOXC10, HR, HS3ST1, HSH2D, HSPA1A, HSPA1B, HSPA5, HSPB1, HSPBAP1, HSPE1, HSPG2, HSPH1, HTT, HUWE1, HYAL2, HYCC1, HYI, HYOU1, ICAM1, ICAM4, ICOSLG, ID1, ID3, IDO1, IER2, IER3, IER5L, IFI16, IFI35, IFI44, IFI44L, IFIH1, IFIT1, IFIT2, IFIT3, IFIT5, IFITM1, IFNAR1, IFNAR2, IFNB1, IFNGR1, IFNGR2, IFNL1, IFNL2, IFNL3, IFRD1, IFRD2, IFT22, IGF2R, IGFBP3, IGFL1, IGSF3, IGSF9, IKBKE, IKZF2, IL10RB, IL15, IL15RA, IL17C, IL18RAP, IL1A, IL1B, IL1R1, IL1RN, IL23A, IL24, IL32, IL36G, IL36RN, IL4I1, IL6, IL6R, IL6ST, IL7R, IMP3, IMP4, INAVA, INF2, ING5, INHBA, INO80D, INPPL1, IQGAP1, IRAK2, IRF1, IRF2, IRF6, IRF7, IRF9, IRGQ, IRS1, ISG15, ISG20, ITGA1, ITGA2, ITGA5, ITGAV, ITGB6, ITGB8, ITM2B, ITPKC, ITPR2, ITPR3, ITPRIP, ITPRIPL2, ITSN2, IVD, IVNS1ABP, JADE1, JAK1, JAK2, JARID2, JCAD, JDP2, JPT1, JRK, JUN, JUNB, JUND, KANK1, KANSL2, KANSL3, KAT14, KATNIP, KBTBD2, KCNJ15, KCNJ2, KCTD15, KDM2A, KDM5A, KDM5C, KDM6A, KDM6B, KDM7A, KHDC4, KHNYN, KIAA0040, KIAA1217, KIF18B, KIF1B, KIF20A, KIF22, KIF23, KIF2C, KIF3C, KIF5C, KIFBP, KIFC1, KIRREL1, KLF16, KLF3, KLF4, KLF5, KLF6, KLF7, KLF9, KLHL15, KLHL21, KLHL5, KLHL7, KMO, KMT2C, KMT5A, KNSTRN, KRI1, KRT10, KRT17, KRT34, KRT5, KRT6A, KRT6B, KRT6C, KRT7, KRT75, KRT8, KRT80, KSR1, KYNU, LACC1, LAMA3, LAMB3, LAMC2, LAMP1, LAMP3, LAMTOR3, LAP3, LASP1, LAYN, LBR, LCOR, LDAF1, LDB1, LDHD, LDLR, LGALS3BP, LGALS8, LGALS9, LGALSL, LGMN, LHFPL6, LIAS, LIF, LIMA1, LIME1, LIPG, LITAF, LMNB1, LMO7, LNP1, LNPEP, LONRF1, LOX, LPXN, LRATD2, LRBA, LRIG1, LRP1, LRP11, LRP12, LRRK1, LSM5, LSR, LSS, LTB, LUC7L3, LUM, LUZP1, LYN, LYPD3, LYPD6, MACF1, MAD2L1, MAFF, MAFG, MAGT1, MAML2, MAN1A1, MAOA, MAP2, MAP2K2, MAP2K3, MAP3K14, MAP3K20, MAP3K8, MAP4K4, MAPK1, MAPK6, MAPKAPK3, MAPKBP1, MARCHF10, MARCHF3, MARCHF4, MARCKS, MARCKSL1, MARVELD1, MARVELD3, MAST4, MASTL, MAT2A, MAZ, MBLAC2, MBNL1, MBOAT7, MBTPS1, MCC, MCL1, MCM3, MCM4, MCM6, MDM2, MED13, MED19, MEF2A, MEFV, MET, METRNL, MFAP2, MFSD12, MGAM, MGAT4A, MGME1, MIB2, MICAL3, MICALL2, MICB, MIER1, MIMS1, MINDY2, MLKL, MLLT10, MMP1, MMP10, MMP13, MMP14, MMP3, MMP9, MOB3C, MON1A, MORC3, MOSPD1, MOV10, MPHOSPH10, MPP3, MPPE1, MREG, MRFAP1L2, MRGPRX3, MRGPRX4, MROH6, MROH8, MRPL11, MRPL33, MRPS23, MRPS25, MRPS26, MRPS28, MRTO4, MSANTD3, MSC, MSH6, MSN, MSX2, MTFR2, MTPAP, MTPN, MTSS1, MTSS2, MUC1, MVP, MX1, MX2, MXD1, MYBBP1A, MYC, MYCBP2, MYD88, MYH9, MYL9, MYO10, MYO1B, MYO1G, MYO6, MYOCD, MYOF, N4BP1, NAA10, NAB1, NAGS, NAMPT, NAPA, NAV2, NAV3, NBEAL1, NBN, NBPF19, NCEH1, NCF2, NCK2, NCOA3, NCOA4, NCOA7, NCR3LG1, NDC80, NDRG1, NDST1, NDUFAF8, NDUFB3, NDUFB4, NDUFC2, NDUFS3, NECAP2, NEDD1, NEDD4, NEDD4L, NEDD8, NEDD9, NET1, NEURL3, NEXN, NF2, NFAT5, NFATC2, NFE2L1, NFE2L2, NFE2L3, NFIC, NFKB1, NFKB2, NFKBIA, NFKBIE, NFKBIZ, NIBAN1, NIN, NINJ1, NIPA1, NKX3-1, NLRC5, NLRP3, NMI, NMRAL1, NOCT, NOD2, NOG, NOP56, NOTCH2, NPIPA9, NPM1, NQO1, NR2C2AP, NR2F1, NR2F2, NR3C1, NR4A2, NR4A3, NRAS, NRCAM, NREP, NRIP1, NRP2, NSF, NT5C3A, NT5DC3, NUAK2, NUB1, NUCLEOLIN, NUDT4, NUMBL, NXNL2, NXT1, NXT2, NYAP1, OAS1, OAS2, OAS3, OASL, ODAD3, ODAD4, OGDH, OGFR, OGFRL1, OLR1, OPTN, OSBPL7, OSMR, OTUD1, OTUD4, OTUD7B, OVOL1, OXTR, PABIR3, PAK2, PALD1, PALLD, PAM, PANX1, PAPPA, PAQR4, PAQR7, PARP10, PARP12, PARP14, PARP8, PARP9, PATL1, PAWR, PCDH1, PCGF2, PCGF5, PDCD1LG2, PDE4DIP, PDE7A, PDGFB, PDGFC, PDGFRA, PDGFRL, PDHX, PDLIM5, PDZD2, PELI1, PFKFB2, PGAP1, PGLYRP2, PGLYRP4, PGM2L1, PGM3, PGRMC2, PHACTR3, PHACTR4, PHF11, PHF13, PHF23, PHLDA1, PHLDA3, PHLDB2, PI3, PI4K2B, PID1, PIEZO1, PIF1, PIGA, PIGW, PIK3AP1, PIK3CA, PIK3CD, PIK3R3, PIM3, PITRM1, PKDCC, PKN2, PKP1, PKP2, PKP3, PLAC8, PLAU, PLAUR, PLCB4, PLCD4, PLD1, PLEC, PLEKHA2, PLEKHA4, PLEKHA7, PLEKHF2, PLEKHH3, PLEKHJ1, PLK1, PLK3, PLPP1, PLPP3, PLSCR1, PMAIP1, PML, PNPLA8, PNPT1, PNRC1, PNRC2, POLD2, POLR1C, POLR1G, POLR2F, POLR2H, POLR3G, POP5, POP7, POSTN, PPA1, PPARGC1B, PPAT, PPFIA1, PPIA, PPIF, PPIH, PPM1K, PPP1CC, PPP1R14B, PPP1R15A, PPP1R16A, PPP1R18, PPP1R3C, PPP1R9B, PPP2R2A, PPP2R5D, PPP3CC, PPP4R2, PPP4R4, PPRC1, PRAG1, PRDM1, PRDM8, PRELID3A, PRICKLE1, PRKACB, PRKCD, PRKD2, PRKD3, PRKDC, PRLR, PRMT2IP, PRPF38B, PRR12, PRR13, PRR14L, PRR15, PRR5L, PRRC2C, PRRG4, PSAT1, PSD3, PSD4, PSEN1, PSMA6, PSMB10, PSMB8, PSMB9, PSMG4, PSORS1C1, PSPH, PSRC1, PSTPIP2, PTAFR, PTDSS1, PTGER2, PTGER4, PTGFR, PTGR3, PTGS2, PTHLH, PTPN1, PTPN12, PTPRE, PTPRF, PTPRK, PTRH2, PTTG1, PTX3, PUM3, PXDC1, PXDN, PXMP4, PXN, PYCR3, QKI, RAB1A, RAB21, RAB3IP, RAB8B, RAB9A, RABGGTB, RAC1, RAC2, RACGAP1, RAI14, RALGPS2, RAN, RANBP6, RAP1B, RAP2C, RAPH1, RASA2, RASGRP3, RB1CC1, RBBP6, RBCK1, RBM12B, RBM15, RBM3, RBM43, RBM47, RBMS1, RBMS2, RBMXL1, RC3H1, RC3H2, RCAN1, REC8, REL, RELA, RELB, REPIN1, RERE, RETREG1, REV3L, REX1BD, RFWD3, RFX5, RFX7, RGPD5, RGPD6, RGS12, RHCG, RHOBTB3, RHOF, RHPN2, RICTOR, RIF1, RIGI, RIN1, RIN2, RIOX2, RIPK1, RIPK2, RIPOR3, RNASEL, RND1, RND3, RNF114, RNF144B, RNF149, RNF152, RNF167, RNF19A, RNF19B, RNF213, RNF224, RNF24, RNF44, ROBO1, ROBO4, ROCK2, ROS1, RP2, RPL27A, RPL34, RPL36, RPL37A, RPL38, RPL39, RPL41, RPP21, RPS13, RPS15A, RPS21, RPS23, RPS27, RPS27A, RPS27L, RPS6KA3, RPS6KC1, RPUSD1, RPUSD4, RRAGC, RRBP1, RRM2, RRM2B, RRP36, RRS1, RSAD1, RSAD2, RTKN2, RTL10, RTN4IP1, RTP4, RTTN, RUBCN, RUBCNL, RUSC2, RUVBL1, RYR2, S100A2, S100A3, S1PR1, S1PR3, SAA2, SAAL1, SACK1B, SACK1D, SALL4, SAMD4A, SAMD9, SAMD9L, SAMHD1, SAMSN1, SAR1A, SASH1, SAT1, SATB2, SBF2, SBNO2, SCARB2, SCG5, SCMH1, SCN3A, SCNN1D, SCYL2, SDC4, SDCBP, SEC24A, SEC24D, SECTM1, SELE, SEMA3A, SEMA3C, SEMA4B, SEMA4D, SEPHS2, SERPINA1, SERPINB1, SERPINB2, SERPINB7, SERPINB8, SERPINE2, SERTAD1, SERTAD2, SERTAD4, SESN2, SET, SETX, SF3A3, SFR1, SFT2D2, SFXN3, SGMS1, SGMS2, SGPL1, SGPP2, SH2B3, SH2D4A, SH3BP2, SH3BP4, SH3GLB1, SH3KBP1, SH3PXD2B, SHFL, SHISAL1, SHOX2, SIDT1, SINHCAF, SIPA1L3, SIX5, SKIC2, SLAIN1, SLC11A2, SLC12A2, SLC12A7, SLC15A3, SLC16A13, SLC16A6, SLC17A7, SLC1A5, SLC20A1, SLC22A4, SLC25A22, SLC25A28, SLC25A37, SLC26A2, SLC28A3, SLC29A3, SLC2A12, SLC2A13, SLC2A6, SLC31A2, SLC35A3, SLC35F2, SLC37A3, SLC39A14, SLC39A8, SLC41A2, SLC46A1, SLC52A3, SLC6A12, SLC6A14, SLC71A2, SLC7A1, SLC7A2, SLC7A5, SLC8B1, SLC9A1, SLC9A8, SLCO3A1, SLCO4A1, SLFN11, SLFN12, SLFN5, SLIT2, SLITRK6, SLK, SMAD3, SMARCA5, SMC1A, SMCHD1, SMG1, SMG7, SMOX, SMTN, SMURF1, SNRNP35, SNRPC, SNX5, SNX6, SNX9, SOAT1, SOCS1, SOCS3, SORCS2, SOX12, SOX7, SP100, SP110, SP140L, SPAG17, SPAG6, SPAG9, SPARC, SPATS2L, SPDL1, SPEG, SPG11, SPOCD1, SPOUT1, SPPL2A, SPRR2A, SPRR2D, SPRY2, SPRY4, SPSB1, SPTA1, SQLE, SQOR, SQSTM1, SRGN, SRSF2, SRSF3, SRSF6, SRSF7, SSBP4, ST3GAL1, ST3GAL4, STARD10, STARD13, STARD4, STARD5, STAT1, STAT2, STAT3, STAT5A, STC1, STK10, STK26, STX11, STX12, STX17, STYK1, SUCLG1, SURF2, SUSD4, SUSD6, SYNE2, SYS1, SYT14, SYT15, SYT9, SYTL1, TAB2, TAB3, TACC3, TADA2A, TAF1D, TAF6L, TAFAZZIN, TANC1, TAP1, TAP2, TAPBP, TARS3, TAX1BP3, TBC1D10A, TBC1D2, TBCD, TBK1, TBX3, TCEAL9, TDP1, TDRD7, TEAD1, TEAD4, TENT2, TENT5A, TENT5C, TEP1, TFAP2A, TFAP2C, TFB2M, TFDP2, TFPI2, TGFA, TGFB2, TGFBI, THAP7, THBD, THEMIS2, THOC1, THSD1, THSD4, TIA1, TICAM1, TIFA, TIMM21, TIMM23, TINAGL1, TIPARP, TJP1, TLE1, TLE3, TLE4, TLK2, TLN1, TLNRD1, TLR2, TLR3, TLR4, TM4SF1, TMA7, TMCC3, TMEM106A, TMEM123, TMEM126B, TMEM129, TMEM132A, TMEM140, TMEM156, TMEM171, TMEM183A, TMEM229B, TMEM52B, TMEM62, TMEM63B, TMEM97, TMOD3, TMPRSS3, TMTC1, TMUB1, TNC, TNF, TNFAIP1, TNFAIP2, TNFAIP3, TNFAIP6, TNFAIP8, TNFRSF10B, TNFRSF11B, TNFRSF1A, TNFRSF1B, TNFRSF9, TNFSF10, TNFSF13B, TNIP1, TNIP2, TNIP3, TNS4, TOE1, TOP2A, TOP2B, TOR1AIP1, TOR3A, TP53BP2, TPM1, TPM3, TPRA1, TPX2, TRAF1, TRAF3, TRAF3IP2, TRAM2, TRANK1, TRIB2, TRIB3, TRIM14, TRIM21, TRIM22, TRIM25, TRIM26, TRIM27, TRIM36, TRIM38, TRIM5, TRIM56, TRIM69, TRIM74, TRIO, TRIP12, TRIP6, TRMT10C, TROAP, TRPA1, TRRAP, TSEN2, TSLP, TSPAN14, TTC39B, TUBA4A, TUBB2A, TUFT1, TWNK, TWSG1, TXNDC5, TXNIP, TXNRD1, TYMP, UBA1, UBA7, UBALD1, UBE2C, UBE2D3, UBE2H, UBE2L6, UBE2Q2, UBE2T, UBE2Z, UBE3C, UBFD1, UBIAD1, UBL4A, UBN2, UBR4, UBR7, UBTD2, UBTF, UCK2, UHRF1, UNC13A, UNC5B, UNC93B1, UNG, UPP1, UQCC1, USF1, USP12, USP18, USP33, USP43, USP53, UXS1, VEGFC, VEZF1, VHL, VPS13A, WARS1, WASHC4, WBP4, WDFY3, WDR12, WDR26, WDR3, WDR35, WDR47, WDR54, WDR62, WDR74, WDR89, WDR90, WHAMM, WNK1, WNT5A, WSB1, WTAP, WWC1, WWTR1, XAF1, XBP1, XIAP, XPC, XPR1, XRN1, XYLT2, YPEL2, YRDC, YWHAG, YWHAZ, ZBED2, ZBED3, ZBTB18, ZBTB2, ZBTB38, ZBTB41, ZBTB43, ZBTB7B, ZC3H12A, ZC3H12C, ZC3H8, ZC3HAV1, ZCCHC2, ZEB2, ZFAND5, ZFP36, ZFP36L1, ZFP36L2, ZFP91, ZFTA, ZGPAT, ZHX3, ZMYND11, ZNF107, ZNF146, ZNF217, ZNF23, ZNF24, ZNF267, ZNF362, ZNF404, ZNF432, ZNF446, ZNF488, ZNF490, ZNF546, ZNF550, ZNF564, ZNF589, ZNF598, ZNF681, ZNF691, ZNF692, ZNF697, ZNF789, ZNF845, ZNFX1, ZSWIM4
Column: Table1.xlsx-Table_S1-Table_S1_Differentially_expressed_genes_in_F_nucleatum_infected_H357_cells_compared_to_uninfected_cells_identified_using_DeSeq2_p_0_05

Genes (1856): AASDHPPT, AASS, ABCA5, ABCC9, ABHD15, ABHD17C, ABHD4, ABHD5, ABHD8, ABL2, ABR, ABTB2, ACACB, ACER3, ACKR3, ACOD1, ACSL1, ACSL3, ADAM12, ADAM17, ADAM19, ADAMTS1, ADAMTS12, ADAMTS9, ADAMTSL4, ADAMTSL5, ADAR, ADAT2, ADM, ADORA2A, ADORA2B, ADRB2, AFAP1, AFF1, AFF4, AFG2A, AFG2B, AGO2, AGRN, AHI1, AHNAK, AHR, AHRR, AIFM2, AIM2, AIRIM, AJAP1, AJUBA, AK3, AKAP1, AKAP12, AKAP8, AKNA, AKR1B1, AKT3, ALCAM, ALDH1A3, ALKBH2, ALMS1, AMD1, AMDHD2, AMOTL2, AMPD1, AMPD2, AMPD3, ANKFY1, ANKIB1, ANKLE2, ANKRD1, ANKRD11, ANKRD12, ANKRD31, ANKRD33B, ANO6, ANP32B, ANXA5, ANXA8, ANXA8L1, AP3D1, AP3M2, AP4B1, APBA3, APBB3, APOBEC3F, APOBEC3G, APOL1, APOL2, APOL3, APOL6, APP, ARAP2, ARFGEF3, ARGLU1, ARHGAP11A, ARHGAP17, ARHGAP21, ARHGAP31, ARHGAP42, ARHGEF17, ARHGEF19, ARHGEF3, ARHGEF5, ARID3B, ARID4B, ARID5A, ARL14, ARL16, ARL4A, ARL5B, ARPC5L, ARRDC3, ARSI, ASAP2, ASS1, ASXL2, ATAD3B, ATF3, ATL2, ATOX1, ATP11B, ATP13A3, ATP1B1, ATP2A2, ATP2B1, ATP5MG, ATP5MK, ATP9A, ATXN7L3B, AURKA, AXL, B2M, B3GNT2, B3GNT5, B4GALT1, B4GALT5, BACH1, BAG1, BAG2, BASP1, BATF2, BAZ1A, BAZ2A, BBC3, BBX, BCL10, BCL2A1, BCL2L1, BCL2L13, BCL2L14, BCL6, BCL9L, BCS1L, BDH1, BDNF, BEND3, BHLHE40, BICD1, BIRC2, BIRC3, BIRC5, BIRC6, BLCAP, BLOC1S1, BLOC1S5, BLTP2, BLTP3A, BLZF1, BMAL2, BMP2, BMPER, BMPR2, BOD1L1, BOLA2B, BORA, BPGM, BRCA2, BRI3, BRWD3, BST2, BTAF1, BTBD19, BTBD3, BTG1, BTG2, BTG3, BTN2A1, BTN3A1, BTN3A3, BUB3, C17orf67, C1QTNF1, C1R, C1RL, C1S, C1orf122, C1orf74, C21orf58, C21orf91, C3, C3AR1, C3orf52, C4B, C5orf15, C6orf132, C6orf62, CA13, CA2, CA8, CAB39, CACNA1S, CALD1, CALHM5, CALM2, CANT1, CARD10, CARD14, CARD6, CARS2, CASP1, CASP10, CASP3, CASP4, CASP7, CASP8, CAST, CAV1, CBL, CBX4, CCDC186, CCDC50, CCDC66, CCDC69, CCDC71L, CCDC80, CCDC82, CCDC85A, CCDC9B, CCL2, CCL20, CCL3, CCL3L1, CCL4, CCL4L2, CCL5, CCN5, CCNA2, CCNB1, CCNE2, CCNL1, CCNO, CCSER2, CCZ1B, CD109, CD164, CD24, CD274, CD276, CD34, CD44, CD47, CD55, CD69, CD82, CD83, CDC14A, CDC20, CDC25A, CDC42EP1, CDC42EP3, CDC7, CDC73, CDCA3, CDCA7, CDCA7L, CDCA8, CDCP1, CDH5, CDK17, CDK5R1, CDK5RAP3, CDK6, CDKL5, CDKN1A, CDKN1B, CDKN2AIP, CDKN2B, CDV3, CEACAM1, CEBPB, CEBPD, CELF1, CEMIP2, CENPA, CENPV, CEP250, CEP295, CEP350, CERT1, CFB, CFH, CFLAR, CGAS, CH25H, CHCHD2, CHD2, CHD6, CHKA, CHST15, CHST2, CHST3, CIITA, CITED2, CKAP4, CLDN1, CLDN12, CLEC2D, CLIC4, CLIP2, CLK3, CLPP, CLTC, CMPK2, CMTR1, CNBP, CNDP2, CNKSR3, CNN2, CNOT1, CNOT12, CNP, COA7, COL12A1, COL15A1, COL17A1, COL3A1, COL4A1, COL5A1, COL5A2, COL8A1, COMMD4, COMMD6, COX5B, COX6C, COX7C, COXFA4, COXFA4L3, CPA4, CPEB2, CPEB4, CPQ, CRCP, CREB1, CREB3L2, CREBBP, CREBRF, CREBZF, CRYBG1, CSAG3, CSDE1, CSF1, CSF2, CSF3, CSRNP1, CSRNP2, CST6, CTNNA1, CTNND1, CTSC, CTSS, CUX1, CX3CL1, CXCL1, CXCL10, CXCL11, CXCL16, CXCL2, CXCL3, CXCL5, CXCL8, CXorf38, CYBB, CYFIP1, CYLD, CYP1B1, CYP2J2, CYTH1, DAB2IP, DAPK3, DAPP1, DAXX, DBF4, DBR1, DCAF4, DCP1A, DCTPP1, DCUN1D3, DCUN1D4, DDO, DDX3X, DDX52, DDX55, DDX56, DDX60, DDX60L, DENND2B, DENND3, DENND5A, DEPDC1, DEPP1, DESI1, DGKD, DHODH, DHRS9, DHX58, DIAPH1, DIO2, DIP2B, DIS3L, DKC1, DKK1, DLC1, DLX1, DMPK, DMXL2, DNAH17, DNAJA1, DNAJB11, DNAJB6, DNAJB9, DNAJC13, DNAJC19, DNAJC3, DNAJC30, DNAJC6, DNER, DNMBP, DOK1, DOK7, DPP4, DRAM1, DSC2, DSCC1, DSE, DSP, DTX2, DTX3L, DUSP1, DUSP10, DUSP16, DUSP5, DUSP8, DYNC1H1, DYNC2I2, DYNLL1, DYRK1A, E2F2, E2F7, ECE1, ECI2, EDN1, EEF1A1, EFEMP1, EFL1, EFNA1, EFNB1, EFNB2, EGFR, EGLN1, EGR1, EGR2, EHD1, EHD4, EHF, EIF2AK2, EIF2D, EIF4A1, EIF4E, EIF5A, ELF1, ELF3, ELF4, ELK3, ELOVL7, ENGASE, ENOSF1, EOLA1, EPAS1, EPB41L1, EPGN, EPHA2, EPHB6, EPPK1, EPSTI1, ERAP1, ERAP2, ERC1, ERCC2, EREG, ERF, ERN1, ESM1, ETS1, ETS2, ETV6, ETV7, EVI2A, EVPL, EXOC3L1, EXOSC2, EXT1, EXTL1, EYA3, F2R, FABP5, FADD, FAM107B, FAM111A, FAM167B, FAM20C, FAM3C, FAM43A, FANCE, FAS, FBLL1, FBXO32, FBXO6, FBXO9, FDCSP, FEM1C, FERMT1, FERMT2, FGD6, FGF2, FHIP1A, FHOD1, FHOD3, FIGN, FLAD1, FLNA, FLNC, FLT3LG, FMNL3, FMR1, FN1, FNDC3A, FNDC3B, FNIP2, FOSB, FOSL1, FOXC1, FOXC2, FOXM1, FOXN2, FOXO1, FRMD7, FRS2, FST, FXYD5, FZD2, GABARAPL1, GADD45B, GATA6, GATM, GBF1, GBP1, GBP2, GBP3, GBP4, GBP5, GCA, GCH1, GCKR, GCLM, GDA, GEMIN4, GFI1, GFOD1, GFPT1, GFPT2, GGA2, GIGYF1, GIMAP6, GJB2, GLRX, GMPS, GNA13, GNB1, GNB4, GNG5, GNL3, GNPTAB, GOLGA8B, GOLGB1, GPAM, GPATCH2L, GPBP1, GPCPD1, GPD2, GPN2, GPR180, GPR37L1, GPR84, GPR87, GPRC5A, GPRC5B, GPSM2, GPX8, GRAMD1A, GRAMD2A, GRAMD2B, GRB10, GRIP2, GRSF1, GSDMD, GSDME, GSK3B, GTF2B, GTPBP1, GTPBP2, GTPBP3, GUCY1A2, H1-0, H1-3, H2AX, H2AZ1, HAS2, HBEGF, HCAR2, HDAC7, HDAC9, HDGF, HECW2, HELB, HELZ2, HENMT1, HERC1, HERC5, HERC6, HERPUD1, HES4, HIBADH, HIF1A, HIP1R, HIPK2, HIPK3, HIVEP1, HIVEP2, HJURP, HLA-B, HLA-E, HLA-F, HMGN2, HMGN3, HNRNPDL, HOXC10, HR, HS3ST1, HSH2D, HSPA1A, HSPA1B, HSPA5, HSPB1, HSPBAP1, HSPE1, HSPG2, HSPH1, HTT, HUWE1, HYAL2, HYCC1, HYI, HYOU1, ICAM1, ICAM4, ICOSLG, ID1, ID3, IDO1, IER2, IER3, IER5L, IFI16, IFI35, IFI44, IFI44L, IFIH1, IFIT1, IFIT2, IFIT3, IFIT5, IFITM1, IFNAR1, IFNAR2, IFNB1, IFNGR1, IFNGR2, IFNL1, IFNL2, IFNL3, IFRD1, IFRD2, IFT22, IGF2R, IGFBP3, IGFL1, IGSF3, IGSF9, IGSF9B, IKBKE, IKZF2, IL10RB, IL15, IL15RA, IL17C, IL18RAP, IL1A, IL1B, IL1R1, IL1RN, IL23A, IL24, IL32, IL36G, IL36RN, IL4I1, IL6, IL6R, IL6ST, IL7R, IMP3, IMP4, INAVA, INF2, ING5, INHBA, INO80D, INPPL1, IQGAP1, IRAK2, IRF1, IRF2, IRF6, IRF7, IRF9, IRGQ, IRS1, ISG15, ISG20, ITGA1, ITGA2, ITGA5, ITGAV, ITGB6, ITGB8, ITM2B, ITPKC, ITPR2, ITPR3, ITPRIP, ITPRIPL2, ITSN2, IVD, IVNS1ABP, JADE1, JAK1, JAK2, JARID2, JCAD, JDP2, JPT1, JRK, JUN, JUNB, JUND, KANK1, KANSL2, KANSL3, KAT14, KATNIP, KBTBD2, KCNJ15, KCNJ2, KCTD15, KDM2A, KDM5A, KDM5C, KDM6A, KDM6B, KDM7A, KHDC4, KHNYN, KIAA0040, KIAA1217, KIF18B, KIF1B, KIF20A, KIF22, KIF23, KIF2C, KIF3C, KIF5C, KIFBP, KIFC1, KIRREL1, KLF16, KLF3, KLF4, KLF5, KLF6, KLF7, KLF9, KLHL15, KLHL21, KLHL23, KLHL5, KLHL7, KMO, KMT2C, KMT5A, KNSTRN, KRI1, KRT10, KRT17, KRT34, KRT5, KRT6A, KRT6B, KRT6C, KRT7, KRT75, KRT8, KRT80, KSR1, KYNU, LACC1, LAMA3, LAMB3, LAMC2, LAMP1, LAMP3, LAMTOR3, LAP3, LASP1, LAYN, LBR, LCOR, LDAF1, LDB1, LDHD, LDLR, LGALS3BP, LGALS8, LGALS9, LGALSL, LGMN, LHFPL6, LIAS, LIF, LIMA1, LIME1, LIPG, LITAF, LMNB1, LMO7, LNP1, LNPEP, LONRF1, LOX, LPXN, LRATD2, LRBA, LRIG1, LRP1, LRP11, LRP12, LRRK1, LSM5, LSR, LSS, LTB, LUC7L3, LUM, LUZP1, LYN, LYPD3, LYPD6, MACF1, MAD2L1, MAFF, MAFG, MAGT1, MAML2, MAN1A1, MAOA, MAP2, MAP2K2, MAP2K3, MAP3K14, MAP3K20, MAP3K8, MAP4K4, MAPK1, MAPK6, MAPKAPK3, MAPKBP1, MARCKS, MARCKSL1, MARVELD1, MARVELD3, MAST4, MASTL, MAT2A, MAZ, MBLAC2, MBNL1, MBOAT7, MBTPS1, MCC, MCL1, MCM3, MCM4, MCM6, MDM2, MED13, MED19, MEF2A, MEFV, MET, METRNL, MFAP2, MFSD12, MGAM, MGAT4A, MGME1, MIB2, MICAL3, MICALL2, MICB, MIER1, MIMS1, MINDY2, MLKL, MLLT10, MMP1, MMP10, MMP13, MMP14, MMP3, MMP9, MOB3C, MON1A, MORC3, MOSPD1, MOV10, MPHOSPH10, MPP3, MPPE1, MREG, MRGPRX3, MRGPRX4, MROH6, MROH8, MRPL11, MRPL33, MRPS23, MRPS25, MRPS26, MRPS28, MRTO4, MSANTD3, MSC, MSH6, MSN, MSX2, MT-CO2, MT-CO3, MT-ND1, MT-ND2, MT-ND3, MT-ND4L, MTFR2, MTPAP, MTPN, MTSS1, MTSS2, MUC1, MVP, MX1, MX2, MXD1, MYBBP1A, MYC, MYCBP2, MYD88, MYH9, MYL9, MYO10, MYO1B, MYO1G, MYO6, MYOCD, MYOF, N4BP1, NAA10, NAB1, NAGS, NAMPT, NAPA, NAV2, NAV3, NBEAL1, NBN, NBPF19, NCEH1, NCF2, NCK2, NCOA3, NCOA4, NCOA7, NCR3LG1, NDC80, NDRG1, NDST1, NDUFAF8, NDUFB3, NDUFB4, NDUFC2, NDUFS3, NECAP2, NEDD1, NEDD4, NEDD4L, NEDD8, NEDD9, NET1, NEURL3, NEXN, NF2, NFAT5, NFATC2, NFE2L1, NFE2L2, NFE2L3, NFIC, NFKB1, NFKB2, NFKBIA, NFKBIE, NFKBIZ, NIBAN1, NIN, NINJ1, NIPA1, NKX3-1, NLRC5, NLRP3, NMI, NMRAL1, NOCT, NOD2, NOG, NOMO2, NOP56, NOTCH2, NPM1, NQO1, NR2C2AP, NR2F1, NR2F2, NR3C1, NR4A2, NR4A3, NRAS, NRCAM, NREP, NRIP1, NRP2, NSF, NT5C3A, NT5DC3, NUAK2, NUB1, NUCLEOLIN, NUDT4, NUMBL, NXNL2, NXT1, NXT2, NYAP1, OAS1, OAS2, OAS3, OASL, ODAD3, ODAD4, OGDH, OGFR, OGFRL1, OLR1, OPTN, OSBPL7, OSMR, OTUD1, OTUD4, OTUD7B, OVOL1, OXTR, PABIR3, PAK2, PALD1, PALLD, PALM2AKAP2, PAM, PANX1, PAPPA, PAQR4, PAQR7, PARP10, PARP12, PARP14, PARP8, PARP9, PATL1, PAWR, PCDH1, PCGF2, PCGF5, PDCD1LG2, PDE4DIP, PDE7A, PDGFB, PDGFC, PDGFRA, PDGFRL, PDHX, PDLIM5, PDZD2, PELI1, PFKFB2, PGAP1, PGLYRP2, PGLYRP4, PGM2L1, PGM3, PGRMC2, PHACTR3, PHACTR4, PHF11, PHF13, PHF23, PHLDA1, PHLDA3, PHLDB2, PI3, PI4K2B, PID1, PIEZO1, PIF1, PIGA, PIGW, PIK3AP1, PIK3CA, PIK3CD, PIK3R3, PIM3, PITRM1, PKDCC, PKN2, PKP1, PKP2, PKP3, PLAC8, PLAU, PLAUR, PLCB4, PLCD4, PLD1, PLEC, PLEKHA2, PLEKHA4, PLEKHA7, PLEKHF2, PLEKHH3, PLEKHJ1, PLK1, PLK3, PLPP1, PLPP3, PLSCR1, PMAIP1, PML, PNPLA8, PNPT1, PNRC1, PNRC2, POLD2, POLR1C, POLR1G, POLR2F, POLR2H, POLR3G, POP5, POP7, POSTN, PPA1, PPARGC1B, PPAT, PPFIA1, PPIA, PPIF, PPIH, PPM1K, PPP1CC, PPP1R14B, PPP1R15A, PPP1R16A, PPP1R18, PPP1R3C, PPP1R9B, PPP2R2A, PPP2R5D, PPP3CC, PPP4R2, PPP4R4, PPRC1, PRAG1, PRDM1, PRDM8, PRELID3A, PRICKLE1, PRKACB, PRKCD, PRKD2, PRKD3, PRKDC, PRLR, PRMT2IP, PRPF38B, PRR12, PRR13, PRR14L, PRR15, PRR5L, PRRC2C, PRRG4, PSAT1, PSD3, PSD4, PSEN1, PSMA6, PSMB10, PSMB8, PSMB9, PSMG4, PSORS1C1, PSPH, PSRC1, PSTPIP2, PTAFR, PTDSS1, PTGER2, PTGER4, PTGFR, PTGR3, PTGS2, PTHLH, PTPN1, PTPN12, PTPRE, PTPRF, PTPRK, PTRH2, PTTG1, PTX3, PUM3, PXDC1, PXDN, PXMP4, PXN, PYCR3, QKI, RAB1A, RAB21, RAB3IP, RAB8B, RAB9A, RABGGTB, RAC1, RAC2, RACGAP1, RAI14, RALGPS2, RAN, RANBP6, RAP1B, RAP2C, RAPH1, RASA2, RASGRP3, RB1CC1, RBBP6, RBCK1, RBM12B, RBM15, RBM3, RBM43, RBM47, RBMS1, RBMS2, RBMXL1, RC3H1, RC3H2, RCAN1, REC8, REL, RELA, RELB, REPIN1, RERE, RETREG1, REV3L, REX1BD, RFWD3, RFX5, RFX7, RGPD5, RGPD6, RGS12, RHCG, RHOBTB3, RHOF, RHPN2, RICTOR, RIF1, RIGI, RIN1, RIN2, RIOX2, RIPK1, RIPK2, RIPOR3, RNASEL, RND1, RND3, RNF114, RNF144B, RNF149, RNF152, RNF167, RNF19A, RNF19B, RNF213, RNF224, RNF24, RNF44, ROBO1, ROBO4, ROCK2, ROS1, RP2, RPL27A, RPL34, RPL36, RPL37A, RPL38, RPL39, RPL41, RPP21, RPS13, RPS15A, RPS21, RPS23, RPS27, RPS27A, RPS27L, RPS6KA3, RPS6KC1, RPUSD1, RPUSD4, RRAGC, RRBP1, RRM2, RRM2B, RRP36, RRS1, RSAD1, RSAD2, RTKN2, RTL10, RTN4IP1, RTP4, RTTN, RUBCN, RUBCNL, RUSC2, RUVBL1, RYR2, S100A2, S100A3, S1PR1, S1PR3, SAA2, SAAL1, SACK1B, SACK1D, SALL4, SAMD4A, SAMD9, SAMD9L, SAMHD1, SAMSN1, SAR1A, SASH1, SAT1, SATB2, SBF2, SBNO2, SCARB2, SCG5, SCMH1, SCN3A, SCNM1, SCNN1D, SCYL2, SDC4, SDCBP, SEC24A, SEC24D, SECTM1, SELE, SEMA3A, SEMA3C, SEMA4B, SEMA4D, SEPHS2, SERPINA1, SERPINB1, SERPINB2, SERPINB7, SERPINB8, SERPINE2, SERTAD1, SERTAD2, SERTAD4, SESN2, SET, SETX, SF3A3, SFR1, SFT2D2, SFXN3, SGMS1, SGMS2, SGPL1, SGPP2, SH2B3, SH2D4A, SH3BP2, SH3BP4, SH3GLB1, SH3KBP1, SH3PXD2B, SHFL, SHISAL1, SHOX2, SIDT1, SINHCAF, SIPA1L3, SIX5, SKIC2, SLAIN1, SLC11A2, SLC12A2, SLC12A7, SLC15A3, SLC16A13, SLC16A6, SLC17A7, SLC1A5, SLC20A1, SLC22A4, SLC25A22, SLC25A28, SLC25A37, SLC26A2, SLC28A3, SLC29A3, SLC2A12, SLC2A13, SLC2A6, SLC31A2, SLC35A3, SLC35F2, SLC37A3, SLC39A14, SLC39A8, SLC41A2, SLC46A1, SLC52A3, SLC6A12, SLC6A14, SLC71A2, SLC7A1, SLC7A2, SLC7A5, SLC8B1, SLC9A1, SLC9A8, SLCO3A1, SLCO4A1, SLFN11, SLFN12, SLFN5, SLIT2, SLITRK6, SLK, SMAD3, SMARCA5, SMC1A, SMCHD1, SMG1, SMG7, SMOX, SMTN, SMURF1, SNRNP35, SNRPC, SNX5, SNX6, SNX9, SOAT1, SOCS1, SOCS3, SOD2, SORCS2, SOX12, SOX7, SP100, SP110, SP140L, SPAG17, SPAG6, SPAG9, SPARC, SPATS2L, SPDL1, SPEG, SPG11, SPOCD1, SPOUT1, SPPL2A, SPRR2A, SPRR2D, SPRY2, SPRY4, SPSB1, SPTA1, SQLE, SQOR, SQSTM1, SRGN, SRSF2, SRSF3, SRSF6, SRSF7, SSBP4, ST3GAL1, ST3GAL4, STARD10, STARD13, STARD4, STARD5, STAT1, STAT2, STAT3, STAT5A, STC1, STK10, STK26, STX11, STX12, STX17, STYK1, SUCLG1, SURF2, SUSD4, SUSD6, SYNE2, SYS1, SYT14, SYT15, SYT9, SYTL1, TAB2, TAB3, TACC3, TADA2A, TAF1D, TAF6L, TANC1, TAP1, TAP2, TAPBP, TARS3, TAX1BP3, TBC1D10A, TBC1D2, TBCD, TBK1, TBX3, TCEAL9, TDP1, TDRD7, TEAD1, TEAD4, TENT2, TENT5A, TENT5C, TEP1, TFAP2A, TFAP2C, TFB2M, TFDP2, TFPI2, TGFA, TGFB2, TGFBI, THAP7, THBD, THEMIS2, THOC1, THSD1, THSD4, TIA1, TICAM1, TIFA, TIMM21, TIMM23, TINAGL1, TIPARP, TJP1, TLE1, TLE3, TLE4, TLK2, TLN1, TLNRD1, TLR2, TLR3, TLR4, TM4SF1, TMA7, TMCC3, TMEM106A, TMEM123, TMEM126B, TMEM129, TMEM132A, TMEM140, TMEM156, TMEM171, TMEM183A, TMEM229B, TMEM52B, TMEM62, TMEM63B, TMEM97, TMOD3, TMPRSS3, TMTC1, TMUB1, TNC, TNF, TNFAIP1, TNFAIP2, TNFAIP3, TNFAIP6, TNFAIP8, TNFRSF10B, TNFRSF11B, TNFRSF1A, TNFRSF1B, TNFRSF9, TNFSF10, TNFSF13B, TNIP1, TNIP2, TNIP3, TNS4, TOE1, TOP2A, TOP2B, TOR1AIP1, TOR3A, TP53BP2, TPM1, TPM3, TPRA1, TPX2, TRAF1, TRAF3, TRAF3IP2, TRAM2, TRANK1, TRIB2, TRIB3, TRIM14, TRIM21, TRIM22, TRIM25, TRIM26, TRIM27, TRIM36, TRIM38, TRIM5, TRIM56, TRIM69, TRIM74, TRIO, TRIP12, TRIP6, TRMT10C, TROAP, TRPA1, TRRAP, TSEN2, TSLP, TSPAN14, TTC39B, TUBA4A, TUBB2A, TUFT1, TWNK, TWSG1, TXNDC5, TXNIP, TXNRD1, TYMP, UBA1, UBA7, UBALD1, UBE2C, UBE2D3, UBE2H, UBE2L6, UBE2Q2, UBE2T, UBE2Z, UBE3C, UBFD1, UBIAD1, UBL4A, UBN2, UBR4, UBR7, UBTD2, UBTF, UCK2, UHRF1, UNC13A, UNC5B, UNC93B1, UNG, UPP1, UQCC1, USF1, USP12, USP18, USP33, USP43, USP53, UXS1, VEGFC, VEZF1, VHL, VPS13A, WARS1, WASHC4, WBP4, WDFY3, WDR12, WDR26, WDR3, WDR35, WDR47, WDR54, WDR62, WDR74, WDR89, WDR90, WHAMM, WNK1, WNT5A, WSB1, WTAP, WWC1, WWTR1, XAF1, XBP1, XIAP, XPC, XPR1, XRN1, XYLT2, YPEL2, YRDC, YWHAG, YWHAZ, ZBED2, ZBED3, ZBTB18, ZBTB2, ZBTB38, ZBTB41, ZBTB43, ZBTB7B, ZC3H12A, ZC3H12C, ZC3H8, ZC3HAV1, ZCCHC2, ZEB2, ZFAND5, ZFP36, ZFP36L1, ZFP36L2, ZFP91, ZFTA, ZGPAT, ZHX3, ZMYND11, ZNF107, ZNF146, ZNF217, ZNF23, ZNF24, ZNF267, ZNF362, ZNF404, ZNF432, ZNF446, ZNF488, ZNF490, ZNF546, ZNF550, ZNF564, ZNF589, ZNF598, ZNF681, ZNF691, ZNF692, ZNF697, ZNF789, ZNF845, ZNFX1, ZSWIM4
Column: Table1.xlsx-Table_S1-Unnamed_12

Paper: PMC11402903 (part 1 of 2)
